Paper: PMC10794267
Source: Rummagene, which extracts columns of genes from supplementary tables. Genes are given as human symbols even where the study used another organism, and not in the table's order.

Column: JCTH-12-001-s005.docx-0-Name
Genes (6): G3BP1, GAPDH, MEX3A, KPNA2, SFN, WDR62

Column: JCTH-12-001-s006.docx-0-Gene
Genes (34): SLC6A8, HSPB1, MAEL, PYCR1, MCM7, MCM4, SPAG5, TERT, TPM2, TUBB8, PXDNL, WDR62, ATAD2, MCM5, EPPK1, IGF2BP3, KIF23, TUBB3, RFC4, MSI1, SFN, CD24, RACGAP1, CTNNA2, MKI67, IGF2BP1, IGF2BP2, ELAVL2, MEX3A, ADAMTS13, SMC4, CDK1, KPNA2, HMGA1
